Paper: PMC10280836
Gene lists read by software from the paper's tables and supplementary files (Rummagene). Names were converted to human gene symbols, whatever the organism studied; row order is not kept.

Column: 41232_2023_283_MOESM4_ESM.pdf-2-CYB561A3
Caption: reproducible, suggesting that the original RNA-Seq data were of high quality and credibility (Fig. S**2**)  Additional file 4: Table S2. There was a total of 595 co-downregulated genes in both groups of STS-treated cells
Genes (57): CYTH3 DARS2 DBNL DCBLD1 DDAH1 DDX11 DDX55 DEAF1 DENND4B DGKZ DHCR24 DHODH DHRS13 DHX30 DHX34 DHX35 DNAJA3 DOCK8 DOCK9 DOLK DPH1 DPH7 DPP3 DSEL DTX3L DUSP14 DUSP7 DYNLL1 EARS2 EEF2K EEF2KMT EEPD1 EFCAB14 EGLN3 EHD3 EHD4 EI24 EIF2AK4 EIF2B5 EIF5A2 ELOVL6 EMC1 EML4 ENC1 ENDOD1 ENOPH1 ENOX2 ENTPD4 EOGT EPB41L2 EPHB2 ERBB2 ERCC6L2 ERLIN1 ERLIN2 ETV1 EXOC6

Column: 41232_2023_283_MOESM4_ESM.pdf-5-MBOAT1
Genes (57): MBOAT2 MCCC2 MDC1 MEF2C MEIS2 MET METTL1 MFAP3L MFN2 MGAT2 MGAT5 MICAL2 MITF MLEC MMACHC MOGS MOV10 MSRB3 MSTO1 MTHFD1 MTR MTRR MTUS1 MVB12B MYBL2 MYO1E NACC2 NAGK NARS2 NAT10 NAV2 NBEAL2 NBL1 NCEH1 NCKIPSD NCLN NEK6 NELFA NEU3 NEXN NFIX NGLY1 NIM1K NLE1 NOL11 NOTCH1 NPRL3 NR2F2 NRN1 NRP2 NSMCE3 NSMF NT5C2 NXN OAF OGFRL1 OMA1

Column: 41232_2023_283_MOESM4_ESM.pdf-7-PRMT5
Genes (57): PRMT7 PRPS2 PRSS23 PSEN2 PSPC1 PTGFRN PTPN14 PUS7 PUS7L PYCR2 QSOX1 QSOX2 RABEPK RABL6 RALGPS2 RDH10 RELT RFLNB RFT1 RGL1 RHOBTB1 RIOX2 RNF145 RNFT2 ROR1 RPAP1 RPGRIP1L RRAGD RRP1 RRP1B RRP7A RTN4IP1 RXYLT1 SAPCD2 SBNO2 SCARB1 SCARB2 SCARF2 SELENON SEMA3A SEMA3E SEMA5A SEMA7A SERPINE1 SF3B3 SFI1 SFXN1 SFXN2 SHANK2 SHLD2 SIGMAR1 SIPA1 SLC10A7 SLC11A2 SLC12A8 SLC12A9 SLC16A3

Column: 41232_2023_283_MOESM4_ESM.pdf-8-SLC16A6
Genes (57): SLC18B1 SLC19A1 SLC20A2 SLC25A15 SLC25A22 SLC25A32 SLC29A1 SLC33A1 SLC35B2 SLC37A4 SLC38A6 SLC39A13 SLC39A14 SLC39A3 SLC46A1 SLC46A3 SLC52A2 SLC5A6 SLC9A7 SLCO3A1 SMARCB1 SMARCD3 SMO SMTN SMYD5 SNX19 SOAT1 SOBP SORCS2 SPARC SPATA13 SPEG SRBD1 SRSF3 SRSF7 SSR1 STARD13 STARD4 STAT1 STAT5B STEAP3 STK39 STOML1 STT3B STXBP6 SUGP2 SUN1 SYNGR2 SYNM SYNRG TANGO6 TARS2 TBC1D32 TBC1D4 TBC1D9B TBL2 TCHP

Column: 41232_2023_283_MOESM4_ESM.pdf-10-UBASH3B
Genes (20): UBE2T UGGT1 UQCC3 USP18 USP40 VANGL1 VSIR WDR12 WDR3 WDR35 WDR89 XPO4 XXYLT1 XYLB YTHDC2 ZC3H4 ZDHHC16 ZDHHC24 ZDHHC9 ZZEF1

Column: 41232_2023_283_MOESM3_ESM.pdf-2-CLIP3
Caption: were of high quality and credibility (Fig. S2). RNA-Seq results showed that there were 2**1**  Additional file 3: Table S1. There was a total of 689 co-upregulated genes in both groups of STS-treated cells
Genes (57): CLK4 COP1 COPS2 COX6C COX7A2 COX7A2L CPEB2 CPEB4 CRBN CREBRF CRELD1 CREM CRIPT CRK CRY2 CSDE1 CSNK1D CSNK1E CSNK1G3 CSNK2B CSRNP2 CTDSP1 CTH CUL1 CUL4B CXCL2 DAXX DCLRE1C DCTN4 DCUN1D4 DDA1 DDAH2 DDX6 DEDD2 DENND5B DHX40 DLGAP4 DMXL1 DNAJB1 DNAJB9 DOCK11 DR1 DTX3 DTX4 DUSP1 DUSP10 DUSP11 DUSP4 DUSP5 DUSP6 DUSP8 DXO DYRK1B DYRK3 EEF1A1 EEF2 EGR1

Column: 41232_2023_283_MOESM3_ESM.pdf-4-GCLM
Genes (57): GDI1 GGNBP2 GGPS1 GHITM GMFB GNG5 GOLPH3 GPANK1 GPBP1L1 GPR137B GPRC5A GRIPAP1 GSKIP GSTO1 GTF2H1 GTF2IRD1 GZF1 H2AJ H2AZ1 HAUS3 HBP1 HECA HERPUD2 HEXIM1 HINFP HIPK3 HMBOX1 HMOX1 HNRNPC HNRNPLL HSPA13 HSPB8 HYLS1 IER2 IER3 IFRD1 IFT20 IKZF5 IL11 IMMP2L ING1 ING4 IP6K2 IRAK2 IRF2BPL ITPRIP JAG1 JMY JUNB JUND KANSL1L KAT5 KBTBD2 KCMF1 KCTD21 KCTD9 KDM3B

Column: 41232_2023_283_MOESM3_ESM.pdf-6-MOSPD1
Genes (57): COXFA4 MOSPD2 MSH3 MSL1 MTMR14 MTPN MXD1 MXD4 MYADM MYBL1 MYEF2 MYL6 N4BP2 N4BP2L1 NATD1 NBR1 NCK2 NCKAP5L NDEL1 NDUFA1 NDUFA13 NDUFA2 NDUFA6 NDUFB11 NDUFB2 NFAT5 NFE2L2 NFKBIA NFKBIL1 NKAPD1 NOD1 NOP53 NPEPPS NR1D2 NR1H2 NR4A1 NR4A3 NUMB NXF1 NXT2 OAZ1 ODC1 OGT OSBPL9 OSER1 OSGIN2 OTUD5 PAIP2 PAK1 PAN3 PANK3 PBX1 PCF11 PCMTD2 PDCD10 PDCD4 PDE4B

Column: 41232_2023_283_MOESM3_ESM.pdf-7-PDE4D
Genes (57): PDE8A PDK4 PER1 PERP PFN1 PGD PGPEP1 PHF1 PHF12 PHF23 PHF3 PHIP PHLDA1 PI4K2A PIK3CA PIM1 PIP4K2C PIP4P1 PLEKHM3 PLEKHO2 PLK3 PNPLA2 PNPLA8 PNRC1 PPIA PPM1A PPM1B PPP1CB PPP1R10 PPP1R18 PPP1R2 PPP1R35 PPP2CA PPP2CB PPP6C PRDM4 PRDX5 PRKCD PRMT2 PRUNE1 PSMD9 PTBP2 PTP4A1 PTPN12 PTPN4 RAB33B RAB43 RAB5A RAB6A RABGAP1 RANBP9 RAPGEF2 RARG RASSF1 RB1CC1 RBM3 RBM33

Column: 41232_2023_283_MOESM3_ESM.pdf-8-RBM39
Genes (57): RBM47 RC3H2 RELA RELL1 RGS2 RHEBL1 RHOA RHOB RHOG RIPK1 RNASE4 RNF146 RNF19A RNF19B RNF217 RNF24 RNF25 RNF38 RNF41 RNF5 ROMO1 RPAIN RPL10 RPL10A RPL11 RPL12 RPL13A RPL18A RPL21 RPL22L1 RPL23 RPL23A RPL24 RPL26 RPL28 RPL30 RPL31 RPL34 RPL35 RPL36 RPL36A RPL37 RPL38 RPL39 RPL41 RPLP0 RPLP1 RPS12 RPS14 RPS15A RPS16 RPS17 RPS18 RPS19 RPS20 RPS21 RPS23

Column: 41232_2023_283_MOESM3_ESM.pdf-9-RPS25
Genes (57): RPS26 RPS27 RPS29 RPS4X RPS5 RPS6KA5 RPS9 RSBN1 RSF1 RSRP1 RYBP SAMD8 SARNP SAT1 SCO2 SDCBP2 SEC24B SERF2 SERINC3 SERPINI1 SESTD1 SETD5 SFR1 SGTB SH3GLB1 SHMT2 SHOC2 SIN3A SIRT1 SKIL SLC25A3 SLC38A2 SLC3A2 SLK SLU7 SMAD2 SMARCE1 SMIM14 SMOX SNRNP48 SNW1 SNX15 SNX5 SOS1 SOWAHC SPAG9 SPIN1 SPRY2 SRXN1 SSBP2 STAG2 STIL SUMO1 SYF2 SYT11 TALDO1 TANC2

Column: 41232_2023_283_MOESM3_ESM.pdf-11-UBE2B
Genes (56): UBE2D3 UBE2H UBE2R2 UBFD1 UBL5 UBN2 UBTD2 UBXN6 UBXN7 UHRF2 ULK1 UQCR10 URM1 USF1 USF2 USP12 USP19 USP35 USP53 VAMP1 VAT1 VBP1 VCPIP1 VDR VEZF1 VPS11 VPS4B WAC WBP2 WDR26 WDR45 WEE1 WIPI2 WWTR1 YES1 YIPF4 YPEL2 YPEL5 YWHAH YWHAZ ZBTB10 ZBTB38 ZBTB44 ZBTB7A ZBTB7B ZC2HC1C ZEB2 ZFAND2A ZFAND3 ZFP36 ZFR ZFYVE1 ZKSCAN1 ZKSCAN5 ZMIZ1 ZSWIM8
